Source: Rummagene, which extracts columns of genes from supplementary tables. Genes are given as human symbols even where the study used another organism, and not in the table's order.

Genes (5): CD274, GAPDH, GPX4, HMOX1, SLC7A11
Column: 41467_2025_57542_MOESM1_ESM.pdf-5-Gene

Paper: PMC11889140
